Paper: PMC8915803
Source: Rummagene, which extracts columns of genes from supplementary tables. Genes are given as human symbols even where the study used another organism, and not in the table's order.

Column: DataSheet9.XLSX-gaps_GPCRs-Gene_Symbol
Caption: Click here for additional data file
Genes (40): ADRB3 AGTR2 AVPR2 BDKRB1 CASR CNR2 DRD1 DRD3 FFAR4 FSHR GNRHR GPR4 GPR55 GPRC6A GRM1 GRM5 GRM7 HCRTR2 HTR1A HTR2A HTR2B HTR4 LHCGR LPAR5 MC2R MC5R NMUR1 NMUR2 NPY2R OPN5 OPRM1 P2RY12 P2RY14 PROKR2 PTGER2 RGR RXFP1 RXFP2 TACR1 TSHR

Column: DataSheet9.XLSX-gaps_HTH_TF-Gene_Symbol
Caption: Click here for additional data file
Genes (67): ALX3 ALX4 ARX BARHL1 BARHL2 BARX1 BARX2 CDX1 CDX2 CDX4 CRX DLX2 DLX4 DLX5 DMBX1 EMX2 EN1 ESX1 ETV2 FEV FLI1 FOXI1 GBX1 GSC2 GSX1 GSX2 HMX1 HMX3 HOXA1 HOXA11 HOXA7 HOXB1 HOXD10 HOXD11 HOXD12 LBX2 LHX3 LHX5 LHX8 LHX9 LMX1A MEIS1 MEOX1 NKX2-1 NKX2-2 NKX2-6 NKX3-2 NKX6-1 NKX6-2 NOBOX NOTO PHOX2B PITX3 PRL RFX6 RHOXF2 SEBOX SHOX SHOX2 SIX2 SIX3 SIX6 SPI1 UNCX VAX1 VSX1 VSX2

Column: DataSheet9.XLSX-gaps_intercellular_signalling-Gene_Symbol
Caption: Click here for additional data file
Genes (81): ADCYAP1 ADM2 BMP10 BMP15 BMP3 BTC CCL17 CCL19 CCL21 CCL25 CCL27 CCL3 CCL4 CCL5 CCN2 CCN4 CGA CGB3 CRH CSF2 CXCL11 CXCL6 CXCL9 EDN2 FGF16 FGF20 FGF21 FGF23 FGF6 FGF9 FSHB GAST GDF2 GDF6 GDF9 GH1 GHRH GHRL IFNA1 IFNA2 IFNB1 IFNG IL16 IL1A IL1B IL21 IL4 IL9 INHA INS INSL6 LEP NGF NOG NPVF NRG3 OSM PDYN PENK PNOC PPY PRL PROK1 PTH RLN1 SOST SOSTDC1 SST TFF2 TNR VIP WNT1 WNT10A WNT2 WNT2B WNT3A WNT7A WNT7B WNT8B WNT9A WNT9B

Column: DataSheet8.XLSX-DARS_NGRA_jVenn-genes_present_only_in_DARS
Caption: Click here for additional data file
Genes (804): ACE ACKR2 ACOD1 ACR ACRBP ADAM2 ADCYAP1 ADIPOQ ADM2 ADRB3 AGTR2 AIPL1 AKAP4 ALAS2 ALDH1A2 ALK ALOX12 ALPG ALX3 ALX4 AMH ANOS1 APELA AQP4 AQP8 ARHGEF25 ARSL ARX ASIC2 ATOH1 ATOH7 ATP6V0D2 ATP6V1B1 AVPR2 B4GALNT2 BARHL1 BARHL2 BARX1 BARX2 BCAN BCL2L15 BCO1 BDKRB1 BEST1 BFSP2 BHLHA9 BLK BMP10 BMP15 BMP3 BMPER BMX BNC1 BOLL BPI BPIFA1 BRDT BTC BTG4 C1QTNF5 CA1 CA3 CACNA1S CASP14 CASR CCDC54 CCDC87 CCL17 CCL19 CCL21 CCL25 CCL27 CCL3 CCL4 CCL4L2 CCL5 CCN1 CCN2 CCN4 CCNQ CCR2 CCR3 CCR4 CCR5 CCR8 CCR9 CD163 CD1A CD1B CD1C CD2 CD207 CD247 CD27 CD28 CD300C CD300LF CD33 CD38 CD3G CD40LG CD5 CD6 CD69 CD80 CD8A CD8B CDH17 CDH5 CDX1 CDX2 CDX4 CDY1 CELF3 CERKL CFAP126 CFAP65 CGA CGB3 CHAT CHL1 CILK1 CIMIP4 CLRN1 CMA1 CMTM2 CNGA3 CNMD CNR2 CNTFR COL10A1 CRB1 CRB2 CRH CRISP1 CRX CRYBA4 CSF2 CSF3 CST8 CST9 CST9L CTAG1A CTAG1B CTCFL CTLA4 CTNNA2 CTSG CUBN CX3CR1 CXCL11 CXCL6 CXCL9 CXCR1 CXCR2 CXCR5 CYBB CYP11A1 CYP11B2 CYP17A1 CYP46A1 DAND5 DARS1 DBH DCC DDR2 DDX4 DIO2 DIPK2A DKK2 DKKL1 DLL4 DLX2 DLX4 DLX5 DMBT1 DMBX1 DMRT1 DMRT2 DNAH8 DNASE1 DNTT DRC5 DRD1 DRD3 DSC1 DSC3 DSG1 DSG4 DSPP DTX1 DYNC2I2 DYNLT2 EBF1 EBF2 EDAR EDN2 ELANE ELAVL4 ELP1 EMCN EMX2 EN1 ENDOU ENG EPB42 EPHA3 EPHA7 ERVW-1 ESR2 ESRRB ESX1 ETV2 EVX2 EYA4 F8 FABP2 FAM107A FAP FASLG FAT2 FCER2 FCGR1A FCGR2A FCGR2B FCGR3A FCGR3B FEV FEZF2 FFAR4 FGF16 FGF20 FGF21 FGF23 FGF6 FGF9 FGFBP1 FIGLA FLG FLI1 FMN1 FOXG1 FOXI1 FOXN1 FOXN4 FOXP3 FREM3 FRMD7 FSHB FSHR FUT7 G6PC1 GAD2 GAST GATA1 GBX1 GCG GCM2 GDF2 GDF6 GDF9 GET1 GFI1B GFRA2 GH1 GHRH GHRL GIP GJA3 GJA5 GJA8 GJB5 GJB6 GJD2 GLDN GLIS3 GLP1R GLP2R GNRHR GPR4 GPR55 GPRC6A GPX5 GRAP2 GREM1 GRIA1 GRIN2A GRIN2B GRK1 GRM1 GRM5 GRM7 GSC2 GSX1 GSX2 GTSF1 GYPA H1-2 H1-6 H1-8 H2AX H2AZ1 HAND2 HAP1 HBB HBE1 HBZ HCRTR2 HDC HELT HEMGN HES3 HGFAC HMX1 HMX3 HORMAD1 HOXA1 HOXA11 HOXA13 HOXA4 HOXA7 HOXA9 HOXB1 HOXB13 HOXB4 HOXB8 HOXD10 HOXD11 HOXD12 HOXD13 HOXD3 HOXD4 HOXD9 HPSE2 HRNR HSD3B2 HSPB3 HSPB7 HTR1A HTR2A HTR2B HTR4 HYDIN IBSP ICOS IDO2 IFNA1 IFNA2 IFNB1 IFNG IKZF1 IL10 IL12A IL13 IL16 IL17A IL1A IL1B IL2 IL21 IL22 IL24 IL25 IL2RA IL2RB IL2RG IL3 IL33 IL3RA IL4 IL5 IL5RA IL7R IL9 IMPG2 INHA INKA2 INS INSL3 INSL6 INSRR ITGA4 ITGAL ITGB2 ITGB3 ITLN1 IVL KCNJ2 KCNN3 KERA KHDC3L KIAA0319 KIR2DL4 KIRREL3 KISS1 KL KLF1 KLRB1 KLRD1 KPNA7 KPRP KRT1 KRT12 KRT20 KRT5 LBX2 LCP2 LCT LEP LGALS9 LGI1 LHCGR LHX3 LHX5 LHX8 LHX9 LIM2 LMX1A LNPK LORICRIN LPA LPAR5 LRP2 LTA LTF LY6D LYL1 LYVE1 M1AP MAB21L1 MAEL MAG MAMLD1 MARCHF7 MC2R MC5R MEF2C MEIS1 MEOX1 MESD MESP2 MGARP MIP MLC1 MLN MMEL1 MMP12 MMP13 MMP26 MMP8 MOG MORC1 MOV10L1 MPO MRAP MRTFB MS4A1 MSGN1 MT-ND1 MUC16 MUC20 MUSK MYF5 MYF6 MYH13 MYH6 MYH7 MYH8 MYL1 MYO15A MYOC MYOCD MYOG MYT1 NANOS2 NANOS3 NCAN NCKAP1L NDP NEUROD1 NEUROG2 NGB NGF NGFR NHLH1 NIPAL4 NKX2-1 NKX2-2 NKX2-6 NKX3-2 NKX6-1 NKX6-2 NLRP3 NLRP5 NLRP9 NMBR NMS NMUR1 NMUR2 NOBOX NOD2 NOG NOTO NPHS1 NPVF NPY2R NR0B2 NR2E1 NR2E3 NR4A2 NRAP NRG3 NRK NTRK1 NTRK2 OC90 OCM ODF1 OLIG1 OLIG2 OMG OOEP OPN5 OPRM1 OPTC OR5I1 OSM OTOG OTOR P2RX1 P2RX7 P2RY12 P2RY14 PADI2 PADI4 PADI6 PAPPA2 PAX1 PAX2 PAX3 PAX5 PAX7 PAX8 PAX9 PAXX PCDH11X PDX1 PDYN PENK PGK2 PHOX2B PIK3CG PIP PITX3 PIWIL1 PIWIL3 PIWIL4 PKD1L1 PLAC1 PLCD3 PLCZ1 PLN PLVAP PLXNA4 PNOC POU1F1 POU2AF1 POU2F2 POU2F3 POU3F1 POU3F2 POU3F4 POU4F2 POU4F3 POU6F2 PPY PRAP1 PRCD PRDM8 PRF1 PRKCG PRL PRM2 PROK1 PROKR2 PRRX1 PRSS56 PSG1 PTCRA PTF1A PTGER2 PTGS1 PTH PTH2R PTK6 PTPRB PTPRC PZP RAG1 RAG2 RAMP2 RARB RASD2 RASGRF1 RBP3 RCVRN REN RETN RFX6 RGR RHCG RHOXF2 RIOX1 RIPK3 RIPPLY2 RLBP1 RLN1 RNASE3 RP1 RPE65 RPGRIP1 RS1 RTL1 RUNX3 RXFP1 RXFP2 RXRG RYR3 S100A8 S100B S100G SCEL SCN8A SCT SCTR SEBOX SELE SELENON SELENOP SEMG2 SEPTIN12 SEPTIN5 SERPINA12 SERPINB2 SFRP4 SFRP5 SFTPA1 SFTPB SFTPD SGCA SHBG SHE SHH SHOX SHOX2 SIGLEC1 SIX2 SIX3 SIX6 SKOR1 SKOR2 SLC10A6 SLC12A1 SLC12A5 SLC17A8 SLC18A1 SLC18A2 SLC18A3 SLC25A31 SLC26A5 SLC27A6 SLC2A12 SLC2A5 SLC34A1 SLC38A8 SLC46A2 SLC5A1 SLC5A5 SLC5A7 SLC6A17 SLC6A3 SLC6A4 SLC8A1 SLCO1A2 SLCO1C1 SMCP SMYD1 SOHLH1 SOST SOSTDC1 SOX10 SOX15 SOX7 SP6 SP7 SPAG11B SPAG6 SPAM1 SPATA12 SPATA16 SPATA9 SPI1 SPO11 SRY SST STEAP4 STRA8 SUN5 SV2B SYCP1 SYCP3 SYP TACR1 TAF7L TAL1 TBR1 TBX18 TBX21 TBX4 TBX5 TBXT TCF21 TECTA TECTB TEKT1 TENM4 TENT5C TET3 TEX101 TFAP2B TFF2 TG TGFB1I1 THPO TIE1 TLR2 TLR4 TLR7 TLR8 TLR9 TLX1 TLX3 TMEM95 TNF TNFSF13B TNNI1 TNP1 TNP2 TNR TPO TPPP3 TRHR TRIM40 TRIM63 TRPC6 TRPC7 TRPV3 TRPV4 TRPV6 TSHR TSPY1 TULP1 TXK TYR UBTFL1 UCN3 UCP1 UFL1 UNC5C UNCX UPK1B USH1C USP26 VANGL2 VAX1 VCAM1 VIP VIPR1 VPREB1 VSIG1 VSX1 VSX2 VWA2 WBP2NL WNT1 WNT10A WNT2 WNT2B WNT3A WNT7A WNT7B WNT8B WNT9A WNT9B ZACN ZAR1 ZBP1 ZCCHC12 ZEB1 ZFPM2 ZP1 ZP2 ZP4 ZSCAN4
